Paper: PMC5025555 (part 5 of 25)
Source: Rummagene, which extracts columns of genes from supplementary tables. Genes are given as human symbols even where the study used another organism, and not in the table's order.

Column: 12864_2016_3077_MOESM2_ESM.xlsx-Sheet_S5-Unnamed_28
Genes (728): AATF, ABT1, ADAM8, ADNP, ADNP2, AFF4, AHR, AHRR, AIP, AKNA, AKT1, ANKRD42, APBB1, APBB2, APEX1, ARHGAP35, ARHGEF2, ARID3A, ARID3B, ARID4A, ARID5A, ARID5B, ARRB1, ARRB2, ASCL1, ASCL2, ASH1L, ASPSCR1, ATF1, ATF2, ATF6, ATF7IP, ATG7, BACH1, BACH2, BARHL1, BARHL2, BATF, BATF3, BAZ1B, BAZ2A, BCL3, BCLAF1, BCOR, BHLHE22, BHLHE40, BHLHE41, BIRC2, BMAL1, BMAL2, BMPR1A, BPTF, BRD3, BRD8, BRF1, BTAF1, BTG2, CACTIN, CAMK1D, CAMTA2, CARD11, CARD8, CASZ1, CBFA2T3, CBFB, CBL, CBX5, CC2D1B, CCND2, CCND3, CCNH, CD19, CD40, CDCA4, CDCA7, CDCA7L, CDK2, CDK5, CDK9, CDKN2A, CDX2, CDYL, CEBPB, CEBPD, CERS2, CERS4, CERS5, CERS6, CFLAR, CHD4, CIITA, CITED2, CLOCK, CMIP, CNBP, CNOT7, COMMD7, CREB1, CREB3, CREB3L4, CREB5, CREBBP, CREBL2, CREBRF, CREG1, CREM, CRTC1, CRTC3, CSNK2A1, CSNK2A2, CSNK2B, CSRNP1, CTBP1, CTCF, CTDP1, CTNNB1, CUX1, CUX2, CYLD, DAB2IP, DAP, DBP, DBX1, DDX3X, DEAF1, DEDD2, DGKQ, DHX9, DIDO1, DLX1, DLX2, DMAP1, DMBX1, DMRTA2, DMRTB1, DMTF1, DPF1, DRAP1, DYNC2I1, DYRK2, E2F1, E2F2, E2F3, E2F4, E2F5, EBF1, EBF4, EDEM2, EDF1, EEF1A1, EGR1, EGR3, EIF2AK2, ELF2, ELF4, ELK3, ELK4, ELOA, ELOB, EMX1, ENO1, EOMES, EP300, EPAS1, ERC1, ERCC4, ESRRA, ETS1, ETS2, ETV2, ETV3, ETV4, ETV5, ETV6, ETV7, EYA3, EZH2, FER, FIZ1, FLNA, FOS, FOSB, FOSL2, FOXC1, FOXD2, FOXD3, FOXF2, FOXJ1, FOXJ2, FOXJ3, FOXK1, FOXK2, FOXM1, FOXN3, FOXO1, FOXO3, FOXO6, FOXP4, FUBP1, GABPB1, GAS7, GATA3, GATAD2A, GFI1, GLI1, GLI4, GLIS2, GPBP1, GSK3B, GTF2A1, GTF2E2, GTF2F1, GTF2H1, GTF2H5, GTF2I, GTF2IRD1, GTF3A, GTF3C1, HCFC1, HCK, HDAC3, HDAC5, HDAC7, HES1, HES3, HES4, HEY1, HEY2, HIC1, HIPK2, HIVEP1, HIVEP2, HLF, HMGA1, HMGB1, HMGB2, HMOX1, HMX3, HNF1B, HNRNPD, HNRNPK, HOXA1, HOXB1, HOXB2, HOXB4, HOXB7, HOXB9, HOXC4, HRAS, HSF1, HTT, ID2, ID3, IFI16, IKBKB, IKZF1, INSM1, IRAK1, IRAK2, IRAK3, IRF1, IRF2, IRF4, IRF5, IRF7, IRF8, IRX5, ISL2, ISX, IVNS1ABP, IWS1, JDP2, JMY, JUN, JUNB, JUND, JUP, KAT2A, KAT2B, KAT5, KAT6A, KAT6B, KAT8, KCTD1, KDM1A, KDM5B, KLF10, KLF11, KLF12, KLF13, KLF14, KLF16, KLF2, KLF6, KLF7, KLF9, LBX2, LCOR, LDB1, LEF1, LHX1, LHX2, LHX3, LHX4, LITAF, LMO4, LMX1B, LRP8, LZTR1, MACROH2A1, MAF, MAFF, MAFG, MAFK, MALT1, MAP2K5, MAPK1, MAPK11, MAPK3, MAPK7, MAPK8, MAPK9, MAVS, MAX, MAZ, MDFIC, MDM2, MECOM, MED13, MED24, MEF2C, MEF2D, MEIS2, METTL21A, MIS18BP1, MLLT10, MLX, MNT, MNX1, MORF4L1, MORF4L2, MRPL36, MRTFA, MSC, MSL3, MSX1, MTA1, MTA2, MTA3, MTDH, MTPN, MXI1, MYB, MYBBP1A, MYBL2, MYC, MYCN, MYD88, MYNN, NAB1, NAB2, NACA, NACC2, NBN, NEUROG2, NFAM1, NFAT5, NFATC1, NFATC2, NFATC3, NFATC4, NFE2L1, NFE2L3, NFIC, NFIL3, NFIX, NFKB1, NFKB2, NFKBIA, NFKBID, NFKBIE, NFKBIZ, NFYA, NFYC, NKX3-2, NKX6-3, NLK, NLRC5, NOBOX, NOCT, NOD2, NOTCH1, NPAT, NPM1, NR1D1, NR1I2, NR2C1, NR2C2, NR2F1, NR2F2, NR2F6, NR3C1, NR4A1, NR4A2, NR4A3, NR6A1, NRF1, ONECUT3, ORAI1, ORAI3, ORC6, OSR1, OTP, OTULIN, OTX1, OVOL1, OVOL2, PARP1, PATZ1, PAX3, PAX5, PAX6, PBX2, PBX3, PCBD1, PDLIM1, PELI1, PER1, PHC2, PHF1, PHF20, PIM1, PKNOX1, PLAGL1, PLAGL2, PLPP3, PMF1, PML, POGZ, POLR1G, POLR2A, POLR2C, POLR2H, POLR2I, POU2F2, POU3F1, POU3F2, POU3F3, POU5F1B, POU6F1, PPARA, PPARD, PPARGC1B, PPP1R13L, PRCC, PRDM1, PRDM14, PRDM2, PRKAA1, PRKCA, PRKCB, PRKCD, PRKCE, PRKD2, PRMT2, PRNP, PSIP1, PSMA6, PSMA7, PSMD9, PTCH1, PTHLH, PTTG1, PTTG1IP, PURB, PUS1, RAB23, RAD23B, RAF1, RARA, RAX, RB1, RBCK1, RBFOX2, RBL1, RBPJ, RCAN1, RCOR1, RCOR2, REL, RELA, RELB, RELT, RERE, REST, RFX1, RFX3, RFX5, RIPK1, RIPK2, RLIM, RNF19A, RNF4, RPS3, RPS3A, RPS6KA1, RPS6KA4, RPS6KA5, RREB1, RUNX3, RXRA, SCAND3, SCARF1, SCMH1, SCRT2, SETD6, SF1, SIAH1, SIK1, SIM2, SIN3A, SIRT1, SIRT6, SIVA1, SIX5, SKI, SKOR1, SLC2A4RG, SMAD2, SMAD3, SMAD6, SMAD7, SMARCA4, SMARCA5, SMARCB1, SNAI1, SNAI3, SNAPC2, SNAPC4, SNAPC5, SND1, SOX12, SOX21, SOX5, SOX9, SP100, SP140, SP3, SP5, SPEN, SPHK1, SPI1, SPIB, SRA1, SRCAP, SREBF1, SREBF2, SRF, SRI, STAT1, STAT3, STAT4, STAT5A, STAT5B, STK4, SUB1, SUMO1, TAB2, TACC1, TADA2A, TAF10, TAF12, TAF1C, TAF1D, TAF4, TAF5L, TAF6L, TAF9, TAF9B, TARDBP, TBL1X, TBPL1, TBX1, TBX18, TBX21, TCEA1, TCEA2, TCF19, TCF20, TCF24, TCF25, TCF3, TCF4, TCF7, TCF7L2, TEAD1, TEAD3, TEF, TFAP2A, TFAP2E, TFAP4, TFCP2, TFDP1, TFEB, TGFB1, TGIF1, TICAM1, TLE4, TLR9, TNF, TNFAIP3, TNFRSF10A, TNFRSF11A, TNFRSF4, TNFSF11, TNFSF4, TNIP2, TONSL, TRADD, TRAF1, TRAF2, TRAF3, TRAF5, TRERF1, TRIB1, TRIB2, TRIM14, TRIM22, TRIM25, TRIM26, TRIM31, TRIM32, TRIM37, TRIM38, TRIM62, TRIM8, TSC22D2, TSC22D3, TSC22D4, TSHZ1, TSHZ2, TUT4, TXK, TXN, UBB, UBC, UBE2I, UBE2N, UBE2V1, UBP1, UBR5, UBTF, UFL1, USF1, USF2, USP7, VAV1, VEGFA, VEZF1, VHL, WNT1, WNT3A, WNT5A, WWTR1, XBP1, XPO1, XRCC5, YBX1, YEATS4, YWHAZ, YY1, ZBED6, ZBTB17, ZBTB20, ZBTB25, ZBTB38, ZBTB48, ZC3H12A, ZEB1, ZEB2, ZFAT, ZFHX3, ZFP28, ZFP36L1, ZFP36L2, ZFP37, ZFP90, ZFPM1, ZHX2, ZIC2, ZKSCAN4, ZMYM2, ZMYND8, ZNF207, ZNF217, ZNF263, ZNF267, ZNF274, ZNF280C, ZNF281, ZNF292, ZNF302, ZNF367, ZNF384, ZNF394, ZNF398, ZNF41, ZNF410, ZNF423, ZNF438, ZNF496, ZNF500, ZNF518B, ZNF600, ZNF623, ZNF630, ZNF639, ZNF668, ZNF696, ZNF717, ZNF770, ZNF782, ZNF83, ZSCAN10, ZSCAN2, ZSCAN20, ZSCAN22, ZXDC

Column: 12864_2016_3077_MOESM2_ESM.xlsx-Sheet_S5-Unnamed_29
Genes (591): ABT1, ADAM8, ADNP, ADNP2, AEBP1, AHRR, AIP, AKT1, ALX4, AMH, ANHX, ANKRD30B, APBB1, APBB2, APEX1, ARHGEF2, ARID3A, ARID4A, ARID5A, ARID5B, ARRB1, ARRB2, ASCL2, ASH1L, ATF4, ATOH8, BACH2, BARHL1, BARHL2, BARX1, BATF3, BAZ1B, BAZ2A, BCL11B, BCL3, BCL6, BCOR, BHLHE40, BHLHE41, BMAL1, BRD3, BRD7, BRF1, BRF2, BSX, BTAF1, BTG2, CAMK1D, CARD11, CASZ1, CAVIN1, CBFA2T3, CBL, CCND1, CCND2, CCND3, CD19, CDCA7, CDCA7L, CDK5, CDK9, CDYL, CEBPB, CEBPG, CERS4, CERS5, CFLAR, CHD4, CLOCK, CMIP, CNOT7, CREB3, CREBRF, CREG1, CRTC1, CRTC2, CRTC3, CTBP1, CTCF, CTDP1, CUX1, CUX2, CYLD, DAB2IP, DBP, DBX1, DDX3X, DEAF1, DHX9, DLX2, DLX4, DMAP1, DMBX1, DMRT2, DMRT3, DMRTA2, DPF1, DRAP1, DYNC2I1, DYRK2, E2F1, E2F2, E2F3, E2F5, EBF3, EBF4, EEF1A1, EGR1, EGR3, ELF2, ELK3, ELK4, ELOA, ELOA2, ELOB, EMX1, EMX2, EN1, EN2, ENO1, EOMES, EPAS1, ESR2, ETHE1, ETS1, ETS2, ETV2, ETV3, ETV3L, EVX2, FEV, FLNA, FOS, FOSB, FOSL2, FOXC1, FOXD2, FOXD3, FOXE1, FOXF1, FOXF2, FOXG1, FOXJ1, FOXJ2, FOXK2, FOXL2, FOXO1, FOXO3, FOXO6, FOXP4, FOXQ1, FOXS1, GAS7, GATA2, GATA3, GATA4, GATA5, GATAD2A, GBX2, GFI1, GLI1, GLI4, GLIS2, GLIS3, GPBP1L1, GSC, GSK3B, GTF2A1, GTF2A1L, GTF2H1, GTF2H5, GTF2I, GTF2IRD1, GTF3C5, HAND1, HAND2, HCFC1, HCLS1, HDAC1, HDAC7, HELT, HES1, HES2, HES3, HES4, HES6, HES7, HEY1, HHEX, HIC1, HIVEP1, HIVEP2, HMGA1, HMGA2, HMGB1, HMOX1, HMX1, HMX2, HNF1B, HNRNPD, HOXA1, HOXA3, HOXB1, HOXB2, HOXB7, HOXB9, HOXC12, HOXC4, HOXC9, HR, HRAS, HSF1, HTT, ID2, ID3, IKBKB, IKZF1, IRAK2, IRAK3, IRF1, IRF2, IRF4, IRF7, IRF8, IRX1, IRX3, IRX4, IRX5, ISL2, IVNS1ABP, IWS1, JDP2, JMY, JUN, JUNB, JUND, JUP, KAT2A, KAT2B, KAT5, KAT6A, KDM5B, KLF10, KLF11, KLF12, KLF13, KLF15, KLF16, KLF2, KLF4, KLF6, KLF9, KRAS, LBX1, LBX2, LDB1, LHX1, LHX2, LHX3, LHX4, LHX5, LHX6, LIF, LITAF, LMO4, LMX1B, LRP8, LZTS1, MAFA, MAFF, MAFK, MAPK11, MAPK3, MAPK8, MAPK9, MAZ, MDM2, MECOM, MED13, MED24, MEF2A, MEF2D, METTL21A, MIXL1, MLLT10, MLX, MLXIPL, MMP14, MNT, MNX1, MORF4L1, MRPL36, MSX1, MSX2, MTA1, MTA3, MXI1, MYB, MYBBP1A, MYC, MYCN, MYT1, MYT1L, NAB1, NAB2, NACC2, NCOA6, NEUROD2, NEUROG2, NEUROG3, NFAM1, NFAT5, NFATC1, NFATC2, NFATC4, NFE2L1, NFE2L3, NFIB, NFIC, NFIL3, NFIX, NFKB2, NFKBIA, NFKBID, NFKBIE, NFX1, NKX1-1, NKX2-1, NKX2-2, NKX2-3, NKX2-5, NKX3-2, NKX6-2, NKX6-3, NLK, NLRC5, NOD2, NOTCH1, NPAS1, NPAS2, NR1H2, NR1I2, NR2C1, NR2E1, NR2F1, NR2F6, NR3C1, NR4A2, NR4A3, NR5A2, NR6A1, NRF1, NTHL1, NTRK1, OCA2, OLIG1, OLIG2, ONECUT1, ONECUT2, ONECUT3, ORAI1, OSR1, OTP, OTX1, OVOL2, PARP10, PATZ1, PAX2, PAX3, PAX5, PAX7, PBX3, PDX1, PER1, PHC2, PHF1, PHF20, PHOX2A, PIAS1, PITX2, PKNOX1, PKNOX2, PLA2G10, PLAGL1, POGZ, POLR2A, POLR2I, POU2F2, POU3F1, POU3F2, POU3F3, POU4F1, PPARA, PRCC, PRDM14, PRKCA, PRKCB, PRKCD, PRKCE, PRKD2, PRNP, PRRX1, PSMA6, PTCH1, PTF1A, PTTG1IP, PUS1, RARA, RARG, RASSF1, RAX, RB1, RBCK1, RBL1, RBPJ, RCOR1, RCOR2, RELB, RELT, REST, RFX1, RFX4, RFXANK, RGCC, RIPK1, RIPK2, RNF4, RPS6KA1, RPS6KA4, RPS6KA5, RREB1, RUNX3, RXRA, SALL3, SATB2, SCAND3, SCARF1, SCMH1, SCRT1, SCRT2, SEBOX, SETD6, SFRP5, SHH, SHOX2, SIAH1, SIGIRR, SIK1, SIM2, SIN3A, SIRT6, SIX1, SIX2, SIX3, SIX5, SKI, SKOR1, SLC2A4RG, SMAD2, SMAD3, SMAD6, SMAD7, SMAD9, SMARCA4, SMARCD3, SMO, SNAI1, SNAI3, SNAPC2, SOX1, SOX10, SOX11, SOX12, SOX13, SOX21, SOX4, SOX9, SP110, SP3, SP5, SP9, SPEN, SPI1, SPIB, SREBF1, SREBF2, SRI, STAT3, STAT5A, TAB2, TAF4, TAF6L, TAL1, TBL1X, TBPL1, TBX1, TBX18, TBX2, TBX20, TBX4, TBX5, TBX6, TBXT, TCF15, TCF20, TCF25, TCF3, TCF7, TCF7L2, TEAD2, TEAD3, TEF, TFAP2A, TFAP2C, TFAP4, TFCP2L1, TFEB, TGIF1, TGIF2, THBS4, TLR9, TLX3, TNF, TNFAIP3, TNFRSF11A, TNFRSF4, TNIP2, TONSL, TRADD, TRAF1, TRAF2, TRAF3, TRAF5, TRERF1, TRIB1, TRIB2, TRIM25, TRIM31, TRIM8, TSC22D1, TSC22D4, TSHZ1, TWIST2, UBE2I, UBE2V1, UBR5, UBTF, UNCX, USF2, VAV1, VEGFA, VEZF1, WNT1, WNT3A, WNT5A, XBP1, YWHAZ, YY1, ZBTB17, ZBTB20, ZBTB35, ZBTB48, ZC3H12A, ZEB2, ZFHX3, ZFP36L1, ZFP36L2, ZFP37, ZFPM1, ZGPAT, ZHX2, ZIC2, ZIC5, ZMYM2, ZMYND8, ZNF217, ZNF263, ZNF274, ZNF292, ZNF311, ZNF367, ZNF398, ZNF423, ZNF436, ZNF438, ZNF467, ZNF623, ZNF630, ZNF665, ZNF750, ZSCAN18

Column: 12864_2016_3077_MOESM2_ESM.xlsx-Sheet_S5-Unnamed_30
Genes (565): ABT1, ADAM8, ADNP2, AEBP1, AHRR, AIP, AKT1, ALX3, ALX4, ANKRD42, APEX1, ARHGEF2, ARID3A, ARID5A, ARID5B, ARRB1, ARX, ASCL2, ASH1L, ASPSCR1, ATF1, ATF3, ATF4, ATF6, BACH1, BARHL1, BARHL2, BARX1, BATF, BATF3, BAZ1B, BAZ2A, BBX, BCL11B, BCL3, BCL6, BCOR, BHLHE40, BHLHE41, BMP7, BRD3, BRF2, BTAF1, BTG2, CACTIN, CAMK1D, CARD11, CASZ1, CBFA2T3, CBL, CCND1, CCND2, CCND3, CD19, CD40, CDCA7L, CDK5, CDK9, CDYL, CEBPB, CEBPG, CERS2, CERS4, CFLAR, CHD4, CIITA, CMIP, CMKLR1, COMMD7, CREB1, CREB3L1, CREBBP, CREBRF, CREM, CRTC1, CRTC2, CSRNP1, CTBP1, CTDP1, CTNNB1, CTNND1, CUX1, CYTL1, DAB2IP, DAP, DBP, DBX1, DDX3X, DEAF1, DEDD, DGKQ, DLX2, DLX5, DMAP1, DMBX1, DMRT2, DMRTA2, DMRTB1, DPF1, DYNC2I1, DYRK2, E2F1, E2F2, E2F3, E2F5, EBF3, EBF4, EEF1A1, EGR1, EGR3, ELF2, ELF3, ELF4, ELK4, ELOA, EMX1, EMX2, EN2, ENO1, EPAS1, ESRRA, ETS1, ETS2, ETV2, ETV5, ETV6, EVX2, FLNA, FOS, FOSB, FOSL1, FOSL2, FOXB2, FOXC1, FOXD2, FOXD3, FOXF1, FOXF2, FOXJ1, FOXJ2, FOXK2, FOXL2, FOXN3, FOXO1, FOXO3, FOXO6, FOXP2, FOXP4, GAS6, GATA2, GATA3, GATA4, GATA5, GATA6, GFI1, GLI1, GLI4, GLIS2, GLIS3, GLMP, GPBP1, GPBP1L1, GSX2, GTF2H5, GTF2I, GTF2IRD1, GTF3C1, GTF3C5, HCFC1, HDAC4, HDAC5, HDAC7, HES1, HES2, HES3, HES4, HES6, HHEX, HIC1, HIPK2, HIVEP1, HIVEP2, HLTF, HMGA1, HMGB1, HMOX1, HMX1, HMX2, HNF1B, HOXA11, HOXA3, HOXB4, HOXB7, HOXC12, HOXC4, HOXC9, HSF1, HTT, ID2, ID3, IKBKB, IKZF1, IL10, INSM1, IRAK1, IRAK2, IRAK3, IRF1, IRF2, IRF4, IRF5, IRF7, IRF8, IRX1, IRX2, IRX3, IRX4, IRX6, ISL2, ISX, IWS1, JUN, JUNB, JUND, KAT2A, KAT2B, KAT5, KAT6A, KAT6B, KCTD1, KDM1A, KDM5B, KLF10, KLF11, KLF12, KLF13, KLF16, KLF2, KLF3, KLF4, KLF6, KLF9, LBX1, LBX2, LDB1, LHX1, LHX2, LHX3, LHX4, LHX5, LHX6, LIF, LMO4, LMX1B, LRP8, LZTS1, MAFA, MAFB, MAFF, MAFG, MAFK, MALT1, MAPK11, MAPK3, MAPK8, MAPK9, MECOM, MECP2, MED27, MEF2C, MEF2D, MEIS2, MEIS3, METTL21A, MGA, MLLT10, MLXIPL, MMP14, MNT, MNX1, MORF4L1, MRPL36, MRTFA, MSC, MSX1, MTA1, MTA3, MXI1, MYB, MYBBP1A, MYBL2, MYC, MYCN, MYT1, MYT1L, NAA15, NAB1, NAB2, NACC2, NCOA6, NEUROD2, NEUROG2, NEUROG3, NFAM1, NFAT5, NFATC1, NFATC2, NFATC3, NFATC4, NFE2L3, NFIC, NFIX, NFKB1, NFKB2, NFKBIA, NFKBIE, NFX1, NKRF, NKX1-1, NKX2-2, NKX2-5, NKX3-2, NKX6-2, NKX6-3, NOBOX, NOCT, NOD1, NOD2, NOTCH1, NR1D2, NR1H2, NR2C1, NR2C2, NR2F2, NR2F6, NR3C1, NR3C2, NR4A2, NR4A3, NR6A1, NRF1, NTHL1, OLIG2, ONECUT2, ONECUT3, ORAI1, ORC6, OSR1, OTP, OTX1, OTX2, PARP10, PASD1, PAX2, PAX3, PAX5, PAX7, PBX4, PCGF2, PDLIM1, PDX1, PER1, PHC2, PHF1, PHF20, PHTF1, PITX2, PKNOX1, PKNOX2, POGZ, POLR1G, POLR2E, POLR2H, POU2F1, POU2F2, POU3F1, POU3F2, POU3F3, PPARA, PPARD, PPARGC1B, PPP1R13L, PRCC, PRDM2, PRKCB, PRKCD, PRKCE, PRKD2, PROP1, PRRX1, PSMA7, PTCH1, PTF1A, PTGIS, PTHLH, PTTG1, PTTG1IP, PURA, PUS1, RARA, RARG, RASSF1, RAX2, RBCK1, RBL1, RCAN1, RCOR1, RCOR2, REL, RELA, RELB, RELT, REST, RFX1, RFX3, RFXANK, RNF19A, RNF4, RORC, RPS6KA1, RPS6KA4, RPS6KA5, RPTOR, RREB1, RUNX3, RXRA, SALL1, SALL3, SATB2, SCARF1, SCRT1, SCRT2, SETD6, SHH, SIAH1, SIGIRR, SIK1, SIM2, SIN3A, SIX3, SIX4, SIX5, SKOR1, SLC2A4RG, SMAD2, SMAD3, SMAD6, SMAD7, SMARCA4, SMO, SNAI1, SNAPC2, SOST, SOX1, SOX10, SOX12, SOX13, SOX2, SOX4, SOX9, SP3, SP9, SPEN, SPI1, SPIB, SRA1, SREBF1, SRF, SRI, STAT5A, TAB2, TACC1, TACC3, TAF10, TAF12, TAF1B, TAF4, TAF6L, TBL1X, TBPL1, TBX1, TBX19, TBX2, TBXT, TCEA2, TCF20, TCF24, TCF3, TCF7, TCFL5, TEAD1, TEAD3, TEF, TFAP2A, TFAP2C, TFAP4, TFCP2L1, TFEB, TLR9, TLX1, TLX3, TNFRSF10A, TNFRSF11A, TNFRSF4, TONSL, TRAF1, TRAF2, TRAF3, TRERF1, TRIB1, TRIM14, TRIM25, TRIM38, TRIM5, TRIM52, TRIM8, TSC22D2, TSC22D3, TSC22D4, TSHZ1, TWIST2, TXN, UBC, UBE2I, UBE2V1, UBTF, USF1, USF2, VAV1, VDR, VEGFA, VEZF1, WNT10B, WNT3A, WNT5A, XPO1, YBX1, YWHAZ, ZBTB17, ZBTB25, ZBTB35, ZBTB38, ZC3H12A, ZEB2, ZFP36L1, ZFP36L2, ZFP37, ZFPM1, ZGPAT, ZHX2, ZKSCAN3, ZKSCAN5, ZMYM2, ZNF217, ZNF263, ZNF367, ZNF398, ZNF423, ZNF623, ZNF630, ZNF668, ZNF750, ZSCAN18, ZSCAN22, ZXDC

Column: 12864_2016_3077_MOESM2_ESM.xlsx-Sheet_S5-Unnamed_31
Genes (654): AATF, ABT1, ADAM8, ADNP, ADNP2, AHR, AHRR, AIP, AKNA, AKT1, ANKRD42, APBB2, APEX1, ARHGAP35, ARHGEF2, ARID3A, ARID3B, ARID4A, ARID5A, ARID5B, ASCL1, ASCL2, ASPSCR1, ATF1, ATF3, ATF4, ATF6, ATF7IP, ATG7, BACH1, BACH2, BARHL1, BATF, BATF3, BAZ2A, BCL3, BCL6, BCLAF1, BCOR, BHLHE22, BHLHE40, BHLHE41, BMAL1, BMAL2, BMPR1A, BPTF, BRD3, BTAF1, BTG2, BTK, CAMK1D, CARD11, CASZ1, CAVIN1, CBFA2T3, CBL, CC2D1B, CCND1, CCND2, CCND3, CD19, CD40, CDCA4, CDCA7, CDCA7L, CDH1, CDK5, CDK9, CDYL, CEBPB, CEBPD, CEP162, CERS4, CFLAR, CHD4, CIITA, CIRSR, CITED2, CMIP, CMKLR1, CNOT7, COMMD1, COMMD6, CREB3, CREB3L1, CREB3L4, CREB5, CREBBP, CREBRF, CREM, CRTC1, CRTC3, CSNK2A1, CSNK2A2, CSRNP1, CTBP1, CTCF, CTDP1, CTNNB1, CUX1, CYLD, DAB2IP, DACT1, DAP, DBP, DCSTAMP, DDX3X, DEAF1, DEDD2, DHX9, DIDO1, DMAP1, DMRTA2, DROSHA, DUXA, DYNC2I1, DYRK2, E2F1, E2F2, E2F3, E2F5, EBF4, EEF1A1, EGLN1, EGR1, EGR3, ELF2, ELF4, ELK3, ELOA, EMX1, EN2, ENO1, ENPP2, EOMES, EP300, EPAS1, ERCC4, ESR2, ESRRA, ETHE1, ETS1, ETS2, ETV1, ETV2, ETV3, ETV3L, ETV5, ETV6, EYA2, EYA3, FER, FLNA, FOS, FOSB, FOSL2, FOXB2, FOXC1, FOXD3, FOXF1, FOXJ1, FOXJ2, FOXJ3, FOXK2, FOXM1, FOXN3, FOXO1, FOXO3, FOXO6, FOXP1, FOXP2, GABPB1, GAS7, GATA2, GATA3, GCFC2, GFI1, GFI1B, GLI1, GLI4, GLIS2, GLIS3, GPBP1, GPBP1L1, GRHL2, GSC, GSK3B, GTF2A1, GTF2H1, GTF2H5, GTF2I, GTF2IRD1, GTF3A, HAND1, HCFC1, HCLS1, HDAC5, HDAC7, HDAC9, HES1, HES3, HES4, HES7, HEY1, HEY2, HIC1, HIPK1, HIPK2, HIVEP1, HIVEP2, HIVEP3, HLX, HMG20A, HMGA1, HMGB1, HMGB2, HMOX1, HMX3, HNF1B, HNF4G, HNRNPK, HOXA3, HOXB1, HOXB4, HOXB7, HOXC4, HRAS, HTT, ICAM1, ID2, ID3, IKBKB, IKZF1, IKZF3, IL1B, INSM1, IRAK2, IRAK3, IRF1, IRF2, IRF4, IRF5, IRF7, IRF8, IRF9, IRX4, IRX5, ISL2, ISX, ITCH, IVNS1ABP, IWS1, JAZF1, JMY, JUN, JUNB, JUND, JUP, KAT2A, KAT2B, KAT5, KAT6A, KAT6B, KAT8, KCTD1, KDM3A, KLF1, KLF10, KLF11, KLF12, KLF13, KLF14, KLF2, KLF3, KLF4, KLF6, KLF9, KRAS, L3MBTL4, LBX1, LBX2, LCOR, LDB1, LEF1, LHX2, LITAF, LMO4, LMX1B, LRP8, LZTS1, MAF, MAFB, MAFF, MAFK, MAMSTR, MAP3K10, MAPK11, MAX, MAZ, MBTPS1, MED13, MED24, MED27, MEF2C, MEF2D, MEIS2, METTL21A, MKKS, MLLT10, MLX, MNT, MNX1, MRPL36, MSC, MSX1, MTA1, MTA3, MTDH, MTPN, MXI1, MYB, MYBL2, MYC, MYCN, MYNN, NAA15, NAB2, NACC2, NBN, NCOA1, NCOA6, NEUROD1, NEUROG2, NEUROG3, NFAM1, NFAT5, NFATC1, NFATC2, NFATC4, NFE2L1, NFE2L3, NFIB, NFIC, NFIL3, NFIX, NFKB1, NFKB2, NFKBIA, NFKBID, NFKBIE, NFKBIZ, NFX1, NKX1-1, NKX2-1, NKX2-2, NKX2-6, NKX6-3, NLRC5, NOCT, NOD1, NOD2, NOTCH1, NPM1, NR1D1, NR1H2, NR2C1, NR2C2, NR2F1, NR3C1, NR3C2, NR4A2, NR4A3, NR6A1, NTHL1, ONECUT1, ONECUT2, ONECUT3, ORAI1, OSR1, OTX1, PARD6A, PATZ1, PAX2, PAX3, PAX5, PBX3, PDLIM1, PELI1, PER2, PHC2, PHF1, PHF20, PHOX2A, PHTF2, PIAS1, PIAS4, PIM1, PKNOX1, PLA2G10, PLAGL1, PMF1, POGZ, POLR1G, POLR2B, POLR2D, POLR2I, POU2F2, POU2F3, POU3F1, POU3F2, POU6F1, PPARA, PPARD, PPARGC1B, PPP1R13L, PRCC, PRDM1, PRDM14, PRDM2, PRKAA1, PRKCB, PRKCD, PRKCE, PRKCQ, PRKD2, PRMT2, PRNP, PSMA6, PSMA7, PTCH1, PTEN, PTF1A, PTTG1, PURA, PUS1, RAB23, RAD23B, RARA, RARG, RASSF1, RB1, RB1CC1, RBL1, RBPJ, RCAN1, RCOR1, RCOR2, REL, RELA, RELB, RELT, RERE, REST, RFX1, RFX3, RGCC, RIPK1, RIPK2, RNF10, RNF4, RORB, RPS6KA1, RPS6KA5, RREB1, RUNX3, RXRA, SALL3, SCAND1, SCARF1, SCMH1, SCRT2, SEBOX, SETD6, SGK1, SHH, SIAH1, SIGIRR, SIK1, SIN3A, SIRT6, SIX2, SIX3, SIX4, SIX5, SKI, SKOR1, SLC2A4RG, SMAD2, SMAD3, SMAD6, SMAD7, SMARCB1, SMO, SNAI1, SNAI3, SNAPC2, SOX10, SOX11, SOX12, SOX4, SOX9, SP100, SP110, SP3, SP4, SPEN, SPHK1, SPI1, SRA1, SRCAP, SREBF1, SREBF2, SRF, SRI, STAT1, STAT3, STAT5A, STK4, STRN3, SUB1, SUFU, SUPT3H, TAB2, TACC1, TACC3, TADA2A, TADA2B, TAF1, TAF12, TAF1B, TAF1D, TAF4, TAF6L, TAF9, TBK1, TBL1X, TBPL1, TBX1, TBX15, TBX2, TBX21, TCF12, TCF20, TCF25, TCF3, TCF7, TCF7L2, TEAD3, TEF, TFAP2A, TFAP2C, TFAP4, TFB1M, TFCP2, TFCP2L1, TFEB, TGIF1, TICAM1, TLE1, TLE4, TLR9, TNF, TNFAIP3, TNFRSF10A, TNFSF4, TNIP2, TONSL, TRADD, TRAF1, TRAF2, TRAF3, TRAF5, TRERF1, TRIB1, TRIM22, TRIM25, TRIM26, TRIM27, TRIM31, TRIM62, TRIM8, TSC22D1, TSC22D2, TSC22D3, TSC22D4, TSHZ1, TUT4, UBB, UBC, UBE2I, UBE2V1, UBR5, UBTF, URI1, USF1, USF2, USP7, VAV1, VAX1, VDR, VEGFA, VEZF1, WNT1, WNT3A, WWOX, XBP1, YAP1, YBX1, YEATS4, YWHAZ, YY1, ZBTB17, ZBTB20, ZBTB35, ZBTB38, ZC3H12A, ZEB1, ZEB2, ZFAT, ZFHX3, ZFP28, ZFP36L1, ZFP36L2, ZFPM1, ZHX2, ZIC2, ZKSCAN4, ZKSCAN5, ZMYM2, ZMYND8, ZNF12, ZNF165, ZNF19, ZNF217, ZNF267, ZNF280B, ZNF292, ZNF367, ZNF384, ZNF398, ZNF423, ZNF438, ZNF444, ZNF467, ZNF496, ZNF518B, ZNF623, ZNF630, ZNF668, ZNF696, ZNF782, ZSCAN18, ZSCAN2, ZSCAN22

Column: 12864_2016_3077_MOESM2_ESM.xlsx-Sheet_S5-Unnamed_32
Genes (677): ABT1, ADAM8, ADNP, ADNP2, AEBP1, AHRR, AIP, AKT1, AMH, APEX1, ARHGEF2, ARID3A, ARID4A, ARID5A, ARID5B, ARRB1, ARRB2, ARX, ASCL1, ASCL2, ASH1L, ASPSCR1, ATF1, ATF3, ATF4, ATF6, BACH1, BACH2, BARHL1, BARHL2, BARX1, BATF, BATF3, BAZ1B, BAZ2A, BBX, BCL11B, BCL3, BCL6, BCOR, BHLHE22, BHLHE40, BHLHE41, BMAL1, BMP7, BMPR1A, BPTF, BRD3, BRF1, BRF2, BTF3L4, BTG2, CAMK1D, CARD11, CASZ1, CAVIN1, CBFA2T3, CBL, CCND1, CCND2, CCND3, CD19, CDCA4, CDCA7, CDCA7L, CDK5, CDK9, CDX1, CDYL, CEBPA, CEBPB, CERS4, CFLAR, CHD4, CIITA, CMIP, CNOT8, COMMD6, COMMD7, CREB3, CREBBP, CREBRF, CREM, CRTC1, CRTC2, CRTC3, CSRNP1, CTBP1, CTCF, CTDP1, CTNNBIP1, CUX1, CUX2, CYLD, DACT1, DBP, DBX1, DDX3X, DEAF1, DGKQ, DHX9, DIDO1, DLX1, DLX5, DMRT2, DMRT3, DMRTA2, DMRTB1, DPF1, DPRX, DYNC2I1, DYRK2, E2F2, E2F3, E2F5, EBF1, EBF3, EBF4, EEF1A1, EGR1, EGR3, EGR4, ELF2, ELF3, ELF4, ELK4, EMX1, EN1, EN2, ENO1, EP300, EPAS1, ESR2, ESRRA, ETHE1, ETS1, ETV2, ETV3, ETV3L, ETV4, ETV6, ETV7, EZH2, FIZ1, FLNA, FOS, FOSB, FOSL2, FOXB2, FOXC1, FOXC2, FOXD1, FOXD2, FOXE1, FOXF1, FOXF2, FOXG1, FOXJ1, FOXJ2, FOXJ3, FOXK1, FOXK2, FOXL2, FOXN3, FOXO1, FOXO3, FOXO6, FOXP1, FOXP4, FOXQ1, FZD1, GAS6, GAS7, GATA2, GATA3, GATA6, GATAD2A, GBX2, GFI1, GLI1, GLI4, GLIS2, GLIS3, GPBP1, GPBP1L1, GSC, GSK3B, GSX2, GTF2A1, GTF2E2, GTF2H1, GTF2H5, GTF2I, GTF2IRD1, GTF3A, GTF3C1, HAND2, HCFC1, HCK, HDAC5, HDAC7, HELT, HES1, HES2, HES3, HES4, HES6, HEY1, HEY2, HIC1, HIPK1, HIPK2, HIVEP1, HIVEP2, HLF, HLTF, HMBOX1, HMG20A, HMGA1, HMGB1, HMGB2, HMOX1, HMX1, HMX2, HNF1B, HNF4G, HNRNPD, HOXA1, HOXA13, HOXB2, HOXB4, HOXB5, HOXB7, HOXC12, HOXC4, HOXD8, HRAS, HSF1, HTT, ICAM1, ID2, ID3, IKBKB, IKZF1, IKZF3, INSM1, IRAK3, IRF1, IRF2, IRF4, IRF5, IRF7, IRF8, IRX3, IRX4, IRX5, ISL2, IVNS1ABP, IWS1, JAZF1, JDP2, JMY, JUN, JUNB, JUND, KAT2A, KAT2B, KAT5, KAT6A, KAT6B, KAT8, KCTD1, KDM3A, KDM5B, KLF10, KLF11, KLF12, KLF13, KLF14, KLF15, KLF16, KLF2, KLF3, KLF4, KLF6, KLF7, KLF9, L3MBTL4, LBX1, LBX2, LCOR, LDB1, LEF1, LHX1, LHX2, LHX3, LHX4, LHX6, LITAF, LMO2, LMO4, LMX1A, LMX1B, LRP8, LZTS1, MAF, MAFA, MAFF, MAFG, MAFK, MAP3K10, MAPK11, MAPK8, MAPK9, MAZ, MDFIC, MECOM, MED13, MED24, MEF2A, MEF2C, MEF2D, MEIS2, MEIS3, MESP1, METTL21A, MGA, MIXL1, MLLT10, MMP14, MNT, MNX1, MORF4L1, MORF4L2, MRPL36, MRTFA, MSC, MSL3, MSX1, MTA1, MTA3, MXI1, MYB, MYBBP1A, MYBL2, MYC, MYCN, MYNN, MYPOP, MYT1, MYT1L, NAB1, NAB2, NACC2, NCOA6, NEUROD1, NEUROD2, NEUROG1, NEUROG2, NF1, NFAM1, NFAT5, NFATC1, NFATC2, NFATC3, NFATC4, NFE2L3, NFIA, NFIB, NFIC, NFIL3, NFIX, NFKB1, NFKB2, NFKBIA, NFKBIE, NFKBIZ, NFX1, NFYA, NKRF, NKX1-1, NKX2-1, NKX2-2, NKX2-3, NKX2-5, NKX3-2, NKX6-2, NKX6-3, NOCT, NOD2, NOTCH1, NPAS1, NR1D1, NR1H2, NR1I2, NR2C1, NR2E1, NR2F1, NR2F6, NR3C1, NR3C2, NR4A2, NR4A3, NR5A1, NR6A1, NRF1, NTHL1, OCA2, OLIG1, OLIG2, ONECUT1, ONECUT3, ORAI1, ORAI3, OSR1, OTP, OTULIN, OTX1, OVOL1, PARP1, PATZ1, PAX2, PAX3, PAX5, PAX6, PBX3, PCBD1, PDLIM1, PDX1, PELI1, PER2, PHC2, PHF20, PIAS1, PKNOX1, PKNOX2, PLAGL1, POGZ, POLR1G, POLR2B, POU2F2, POU3F1, POU3F2, POU3F3, POU4F1, POU6F1, PPARA, PPARD, PPARGC1B, PPP1R13L, PRCC, PRDM1, PRDM14, PRDM16, PRDM2, PRKCB, PRKCD, PRKCE, PRKD2, PRNP, PSMA6, PSMA7, PTCH1, PTGIS, PTTG1IP, PURA, PUS1, RAD23B, RARA, RARG, RASSF1, RAX, RBCK1, RBL1, RBPJ, RCOR1, RCOR2, REL, RELB, RELT, RERE, REST, RFX1, RFX3, RGCC, RIOX2, RIPK1, RNF19A, RNF4, RPS6KA1, RPS6KA4, RPS6KA5, RREB1, RUNX3, RXRA, SALL3, SCARF1, SCMH1, SCRT1, SCRT2, SETD6, SFRP5, SHH, SIAH1, SIGIRR, SIK1, SIM1, SIM2, SIN3A, SIRT6, SIX1, SIX2, SIX3, SIX5, SKI, SKOR1, SLC2A4RG, SMAD2, SMAD3, SMAD6, SMAD7, SMARCD3, SMO, SNAI1, SNAI3, SOX11, SOX12, SOX21, SOX4, SOX9, SP100, SP110, SP3, SP5, SP8, SPHK1, SPI1, SRCAP, SREBF1, SREBF2, SRF, SRI, STAT5A, STK4, SUPT3H, TACC1, TADA2A, TAF10, TAF12, TAF4, TAF5L, TAF6L, TAX1BP1, TBK1, TBL1X, TBR1, TBX1, TBX15, TBX18, TBX2, TBX21, TBXT, TCEA2, TCF20, TCF25, TCF3, TCF7, TCF7L2, TEAD1, TEAD3, TEF, TFAP2A, TFAP2C, TFAP2E, TFAP4, TFCP2L1, TFDP1, TFEB, TGIF1, TLE1, TLE4, TLR2, TLR9, TLX2, TLX3, TNF, TNFAIP3, TNFRSF10A, TNFRSF11A, TNFRSF4, TONSL, TP73, TRADD, TRAF1, TRAF2, TRAF3, TRAF5, TRERF1, TRIB1, TRIB2, TRIM25, TRIM31, TRIM38, TRIM62, TRIM8, TRPS1, TSC22D1, TSC22D2, TSC22D3, TSC22D4, TSHZ1, TXN, UBC, UBE2I, UBE2V1, UBP1, UBTF, UNCX, URI1, USF1, USF2, USP7, VAV1, VAX1, VEGFA, VEZF1, WNT1, WNT3A, XBP1, XPO1, YBX1, YWHAZ, YY1, ZBTB16, ZBTB17, ZBTB20, ZBTB25, ZBTB35, ZBTB48, ZC3H12A, ZEB1, ZEB2, ZFAT, ZFHX3, ZFP36L1, ZFP36L2, ZFP90, ZFPM1, ZGPAT, ZHX2, ZIC2, ZIC5, ZKSCAN4, ZMYM2, ZNF148, ZNF217, ZNF263, ZNF292, ZNF367, ZNF384, ZNF394, ZNF398, ZNF423, ZNF438, ZNF446, ZNF467, ZNF496, ZNF518B, ZNF521, ZNF623, ZNF628, ZNF630, ZNF665, ZNF668, ZNF750, ZSCAN2, ZXDC

Column: 12864_2016_3077_MOESM2_ESM.xlsx-Sheet_S5-Unnamed_33
Genes (722): ADAM8, ADNP, ADNP2, AEBP1, AHRR, AIP, AKT1, ALX3, ALX4, AMH, ANHX, APBB1, APEX1, ARHGAP35, ARHGEF2, ARID3A, ARID3B, ARID4A, ARID5A, ARNT2, ARRB1, ARRB2, ARX, ASCL1, ASCL2, ASH1L, ASPSCR1, ATF1, ATF3, ATF4, ATF6, ATG7, BACH1, BACH2, BARHL1, BARHL2, BARX1, BATF, BATF3, BAZ1B, BAZ2A, BCL11B, BCL3, BCL6, BCLAF1, BCOR, BHLHE22, BHLHE40, BHLHE41, BMPR1A, BNC1, BPTF, BRD3, BRF1, BRF2, BTAF1, BTG2, CAMK2A, CARD11, CASZ1, CBFA2T3, CC2D1B, CCND1, CCND2, CCND3, CD19, CD40, CDCA4, CDCA7, CDCA7L, CDH1, CDK5, CDK9, CDX2, CDYL, CEBPB, CEBPD, CEBPG, CERS2, CERS4, CERS5, CFLAR, CHD4, CIITA, CIRSR, CMIP, CNOT7, CREB3, CREBRF, CREG1, CREM, CRTC3, CSNK2A2, CSNK2B, CSRNP1, CTBP1, CTDP1, CTNNB1, CTNNBIP1, CUX1, CUX2, CYLD, DAB2IP, DACT1, DAP, DAXX, DBP, DDX3X, DEAF1, DGKQ, DIDO1, DLX1, DLX2, DLX6, DMRT2, DMRT3, DMRTA2, DPF1, DRAP1, DROSHA, DYNC2I1, DYRK2, E2F2, E2F5, EBF2, EBF3, EBF4, EEF1A1, EGR1, EGR3, EGR4, ELF2, ELF4, ELK3, ELK4, ELOA, EMX1, EMX2, EN1, EN2, ENO1, EP300, EPAS1, ERCC4, ESRRA, ETHE1, ETS1, ETS2, ETV2, ETV5, ETV6, EYA2, EZH2, FEV, FIZ1, FLNA, FOS, FOSB, FOSL2, FOXA2, FOXA3, FOXB1, FOXB2, FOXC1, FOXD1, FOXD3, FOXE1, FOXE3, FOXF1, FOXF2, FOXG1, FOXJ1, FOXJ2, FOXJ3, FOXK1, FOXK2, FOXL1, FOXL2, FOXN3, FOXO1, FOXO3, FOXO4, FOXO6, FOXP1, FOXP4, FOXQ1, GABPB1, GAS6, GAS7, GATA2, GATA3, GATA4, GATA6, GATAD2A, GFI1, GLI1, GLI4, GLIS2, GLIS3, GPBP1, GSC, GSK3B, GSX1, GSX2, GTF2A1, GTF2H1, GTF2H5, GTF2I, GTF2IRD1, GTF3C5, HAND1, HAND2, HCFC1, HCLS1, HDAC5, HDAC7, HES1, HES2, HES3, HES4, HES6, HES7, HEY1, HEY2, HIC1, HIF3A, HIPK1, HIPK2, HIVEP1, HIVEP2, HIVEP3, HLF, HLX, HMBOX1, HMGA1, HMGB1, HMOX1, HMX1, HMX2, HNF1B, HOPX, HOXA11, HOXA3, HOXB1, HOXB2, HOXB4, HOXB5, HOXB7, HOXB9, HOXC12, HOXC13, HOXC4, HOXD1, HOXD10, HRAS, HSF1, HSF4, ICAM1, ID2, ID3, IFI16, IKBKB, IKZF1, INSM1, IRAK1, IRAK3, IRF1, IRF2, IRF4, IRF5, IRF7, IRF8, IRX1, IRX3, IRX4, IRX5, ISL1, ISL2, IVNS1ABP, IWS1, JMY, JUN, JUNB, JUND, KAT2A, KAT2B, KAT5, KAT6A, KAT6B, KAT8, KCTD1, KCTD15, KDM3A, KDM5B, KIF7, KLF10, KLF11, KLF12, KLF13, KLF14, KLF16, KLF2, KLF3, KLF4, KLF6, KLF7, KLF9, L3MBTL1, L3MBTL4, LBX1, LBX2, LCOR, LDB1, LEF1, LHX1, LHX2, LHX3, LHX4, LHX6, LHX9, LITAF, LMO4, LMX1B, LRP8, LZTR1, MAF, MAFA, MAFF, MAFG, MAFK, MAMSTR, MAP3K10, MAPK11, MAPK7, MAPK8, MAPK9, MAVS, MAZ, MECOM, MED13, MED27, MEF2A, MEF2C, MEF2D, MEIS2, MESP1, METTL21A, MGA, MIXL1, MLX, MNT, MNX1, MORF4L1, MRPL36, MRTFA, MSX1, MSX2, MTA1, MTA3, MTF1, MXI1, MYB, MYBBP1A, MYBL2, MYC, MYCN, MYNN, MYT1, MZF1, NAB2, NACC2, NCOA6, NEUROD1, NEUROD2, NEUROG2, NFAM1, NFAT5, NFATC1, NFATC2, NFATC3, NFATC4, NFE2L3, NFIA, NFIB, NFIC, NFIL3, NFKB1, NFKB2, NFKBIA, NFKBID, NFKBIE, NKX1-1, NKX1-2, NKX2-2, NKX2-3, NKX2-5, NKX2-6, NKX3-1, NKX3-2, NKX6-2, NKX6-3, NLRC5, NOBOX, NOD2, NOTCH1, NPAS1, NPAS2, NR1D2, NR1H2, NR1I2, NR2C1, NR2E1, NR2F1, NR2F2, NR2F6, NR3C1, NR3C2, NR4A2, NR4A3, NR5A1, NR5A2, NR6A1, NRF1, NTHL1, OCA2, OLIG1, OLIG2, OLIG3, ONECUT1, ONECUT2, ONECUT3, ORAI1, OSR1, OTP, OTULIN, OTX1, PARP10, PATZ1, PAX2, PAX3, PAX5, PAX7, PBX3, PDGFC, PDX1, PER2, PHF1, PHF20, PHF8, PHTF2, PIAS1, PIM1, PKNOX1, PKNOX2, PMF1, PML, POGZ, POLR1G, POLR2A, POLR2E, POU2F2, POU2F3, POU3F1, POU3F2, POU3F3, POU4F1, POU4F2, POU4F3, PPARA, PPARG, PPARGC1B, PPP1R13L, PRCC, PRDM1, PRDM16, PRKCB, PRKCD, PRKCE, PRKCQ, PRKD2, PRMT2, PRNP, PROX1, PSIP1, PSMA7, PTCH1, PTEN, PTTG1IP, PUS1, PYDC1, RARA, RARG, RAX, RAX2, RB1, RBCK1, RBFOX2, RBL1, RBPJ, RCAN1, RCOR1, RCOR2, REL, RELA, RELB, RELT, REST, RFX1, RFX3, RFX4, RGCC, RIPK1, RNF19A, RNF4, RORA, RPS6KA1, RPS6KA4, RPS6KA5, RREB1, RUNX3, RXRA, SALL1, SALL3, SATB2, SCARF1, SCGB3A1, SCMH1, SCRT1, SETD6, SHH, SIAH1, SIGIRR, SIK1, SIM1, SIM2, SIN3A, SIRT2, SIRT6, SIX1, SIX2, SIX3, SIX5, SKOR1, SLC2A4RG, SMAD3, SMAD6, SMAD7, SMAD9, SMO, SNAI1, SNAI3, SOX1, SOX10, SOX12, SOX17, SOX21, SOX4, SOX9, SP110, SP140, SP3, SP4, SP5, SP8, SPEN, SPI1, SPIB, SRA1, SRCAP, SREBF1, SRI, STAT3, STAT5A, SUB1, SUFU, SUMO1, SUPT3H, TAB2, TADA2A, TADA3, TAF11, TAF1C, TAF2, TAF4, TAF5L, TAF6L, TAF9, TAL1, TBK1, TBPL1, TBX1, TBX15, TBX18, TBX2, TBX20, TBX4, TBX6, TCF15, TCF20, TCF25, TCF3, TCF7, TCF7L2, TCFL5, TEAD1, TEAD3, TEF, TFAP2C, TFAP2E, TFAP4, TFCP2L1, TFEB, TGFBR3, TGIF1, THBS1, THRB, TLE1, TLE4, TLR9, TLX1, TLX2, TLX3, TNFAIP3, TNFRSF10A, TNFRSF11A, TNFRSF4, TNIP2, TONSL, TP73, TRAF1, TRAF2, TRAF3, TRAF5, TRERF1, TRIB1, TRIB2, TRIM14, TRIM22, TRIM25, TRIM26, TRIM27, TRIM37, TRIM38, TRIM62, TRIM8, TSC22D1, TSC22D4, TSHZ1, TUT4, TXN, UBB, UBC, UBE2I, UBE2V1, UBTF, UNCX, URI1, USF1, USF2, USP7, VAV1, VAX1, VDR, VEGFA, VEZF1, VSX2, WNT1, WNT3A, WT1, XBP1, YBX1, YWHAZ, YY1, ZBTB17, ZBTB20, ZBTB25, ZBTB35, ZBTB38, ZBTB48, ZC3H12A, ZEB1, ZEB2, ZFAT, ZFHX3, ZFP28, ZFP36L1, ZFP36L2, ZFP37, ZFPM1, ZGPAT, ZHX2, ZIC2, ZMYM2, ZMYND8, ZNF213, ZNF215, ZNF217, ZNF263, ZNF274, ZNF280B, ZNF292, ZNF367, ZNF384, ZNF394, ZNF398, ZNF423, ZNF438, ZNF496, ZNF518B, ZNF521, ZNF565, ZNF623, ZNF628, ZNF630, ZNF639, ZNF665, ZNF668, ZNF7, ZNF750, ZSCAN22, ZSCAN5C, ZXDC
